Paper: PMC12087580
Source: Rummagene, which extracts columns of genes from supplementary tables. Genes are given as human symbols even where the study used another organism, and not in the table's order.

Column: peerj-13-19341-s001.docx-1-Code; peerj-13-19341-s001.docx-2-Genotype; peerj-13-19341-s002.xlsx-Sheet1-Genotypes
Genes (8): WHR1 GPANK1 BAG6 MSH5 PRB3 CLIC1 C6orf47 PPT2
